Paper: PMC4864178
Gene lists read by software from the paper's tables and supplementary files (Rummagene). Names were converted to human gene symbols, whatever the organism studied; row order is not kept.

Column: ijo-48-06-2591.nxml--Unnamed_2
Caption: Sin3 were all downregulated in both romidepsin and TSA treated cells. As seen in **Table V**  The differentially expressed chromatin modifying proteins in response to histone deacetylase inhibitor treatment in bladder cancer 5637 cellsTSAHDAC1HDAC2HDAC3SP130SDS3HAT1KAT6A
Genes (86): XPC STAG2 YWHAH CUL4A PRKAA1 TGFB1 SFN BAX CCNH ERCC3 PARP2 DDB2 RAD21 XAB2 ATG16L1 CLK2 MRE11 CDC27 ORC1 PRKAR1B CCNDBP1 CCNK IFNA21 YWHAG NFKB1 PRKAR2A YWHAZ WDR48 STAG1 TOP3A CDC20 XDH MCM4 XRCC5 PARP1 MCM5 SMC3 GTF2H2 IRAK2 SHPRH MUS81 XRCC6 PIK3C3 YWHAE RAD50 APTX PRPF19 SMC1A HTRA2 IL1B CDC16 MYD88 DDB1 CCNB1 XRCC1 CCNT1 CCNB2 GTF2H3 ORC5 APEX2 ANAPC5 BID YWHAQ SMAD2 PRKDC CCNL1 RBBP8 RIF1 PIK3R4 PRKAR1A PLK1 TRADD TXNRD2 SMAD3 GTF2H4 YWHAB BAK1 NBN LIG3 CASP3 CDC23 CDK10 ATM RB1 ATG3 DFFA

Column: ijo-48-06-2591.nxml--Symbol
Genes (7): HDAC2 HDAC1 PRDX2 KAT6A HAT1 HDAC3 SUDS3
